Paper: PMC9665136
Source: Rummagene, which extracts columns of genes from supplementary tables. Genes are given as human symbols even where the study used another organism, and not in the table's order.

Column: KEPI_17_2090654.nxml--Gene_Symbol
Caption: Jena, Germany was used for performing quantitative PCR. All analysed genes are displayed in **Table 1**  qPCR primer sequences of human genes indicated in 5`-3` direction. bp, base pairs; fw, forward; Length, amplicon length; rev, reverseCREBBPEP300HDAC1HDAC2HDAC3IL10RPL22TAF1TBP
Genes (9): TAF1, HDAC2, CREBBP, HDAC3, IL10, EP300, RPL22, TBP, HDAC1
